Source: Rummagene, which extracts columns of genes from supplementary tables. Genes are given as human symbols even where the study used another organism, and not in the table's order.

Genes (246): PAQR5, GDF10, FZD3, SLC20A2, RXFP2, PDCD4, PTCH1, B3GNT5, CTSB, DCDC2, WNT3, RHPN2, PAG1, ENC1, SYT1, ACSL3, ZNF827, FAIM2, CYRIA, BRAF, KCNMB2, NHS, DCC, PLCXD2, TRIM71, UCP3, CNN3, RBFOX1, SLC16A7, MARK1, LPAR3, ARFGEF3, PRKCA, SLC16A10, FZD5, ROR1, SERINC5, PRLR, LINGO1, HOXB3, FOXC1, JMY, CACNA1I, ARHGAP20, MCF2L, NRXN3, NKAIN2, PIK3R3, SLC13A5, SLC1A3, ENPP4, KCNE1, LRRC20, GRIN2B, C10orf90, PLXNA2, SVIP, PMEL, GRIA2, SLC24A3, SLC46A2, ID4, FAM171B, GALNT13, ELF5, CCDC85A, KCNQ3, ACER3, SLC39A10, PPP2R2B, SEMA6A, TMEM229A, NPR3, CHAC1, CDKL5, WDR47, CHRDL1, SGK3, IGSF11, ABLIM2, TFAP2B, VANGL2, OXTR, REEP1, ALCAM, NAV2, SCUBE3, NPPC, SORCS3, UPK1B, ARL4A, RAI14, TRPC7, EPB41L4B, LOC102723475, ADAMTS19, KCNJ16, BCL7A, PDZRN3, FBXO32, SRGAP3, LHX2, NRK, EDNRB, LRRC15, RSPO2, BEAN1, CTTNBP2, GPRIN3, CFTR, TMEM14A, NSMAF, PTGER4, ZNF365, PSD3, DUSP10, CDK15, SLCO5A1, HLF, PPARA, NTRK2, DIPK2A, ZNF608, GRM7, EFHD1, NTRK3, FAM117A, CDH6, HIVEP3, RNF182, EMP1, GLI3, CTPS1, SLC30A1, GPR158, DAB1, ADAMTSL1, RAPGEF2, PAK3, CHIC1, SLC17A1, CDH10, LZTS3, OPHN1, FAM221A, IRS1, PAQR8, ANKS4B, CPLX1, RASSF9, KCTD6, GATA3, TRPV1, GCLC, ST8SIA1, TAFA5, TNFRSF19, MME, PHF24, EYA1, GSDMA, NEO1, PTPN14, BHLHE41, IL12RB2, SOX6, CXXC4, OGDHL, COL4A3, MORN4, XK, CNR1, UNC80, CUX1, UNC5D, NCKAP5, GPM6A, FARP1, DUSP8, SYN3, DACH1, SLAIN1, PCLO, DMPK, ZC4H2, GAN, ALDH3A2, PLEKHH1, KITLG, DLX2, MSX1, NDNF, MITF, CLDN23, TRIM2, RAB3IP, CHN2, PATZ1, LYPLAL1, NWD1, SNTB1, TPBGL, ZFP37, SLC25A37, OTOGL, CALCOCO1, DSCAML1, KY, SLC39A8, CXXC5, PPARGC1A, PRICKLE1, BNC2, MYCL, NXPE3, NECTIN3, DOK4, CDC14A, BICD1, ELAVL2, GATA6, HS3ST5, GABRA4, WIF1, TMEM64, CAPN5, SEZ6L, JAKMIP2, TP53INP2, RARB, PCDH19, FADS1, ERC2, HHIP, ZNF618, INSIG2, EGR2, SESN3, SATB2, NUP210, DNAJC6, RCSD1, FRAS1, SETBP1, KLHL29, TNFSF15
Column: 13046_2024_3211_MOESM1_ESM.xlsx-Table_S3-Unnamed_1

Genes (245): CDH10, EPB41L4B, IGSF11, ADAMTS19, PRKCA, NCKAP5, RBFOX1, EMP1, ZFP37, UCP3, PCDH19, CACNA1I, FARP1, KITLG, TMEM14A, GLI3, CHIC1, FAIM2, CFTR, NPPC, PDCD4, CDH6, BICD1, XK, DUSP8, JAKMIP2, CPLX1, CHN2, GAN, RXFP2, PATZ1, TMEM229A, CTPS1, DSCAML1, DACH1, NPR3, SLC39A8, SORCS3, TP53INP2, PAQR5, FZD5, WDR47, GDF10, TMEM64, MYCL, WNT3, ANKS4B, TAFA5, SVIP, GRIA2, ARHGAP20, TPBGL, ARFGEF3, RARB, SLC20A2, GPR158, OPHN1, SEZ6L, SLC24A3, ALCAM, NWD1, COL4A3, EFHD1, PAK3, RAI14, ST8SIA1, ZNF608, CDC14A, LOC102723475, REEP1, PTGER4, ACSL3, MSX1, MME, DCDC2, CCDC85A, JMY, SLC13A5, IL12RB2, TRPV1, C10orf90, GSDMA, ARL4A, PHF24, TFAP2B, NRXN3, CAPN5, IRS1, NKAIN2, NECTIN3, LPAR3, UPK1B, ACER3, FADS1, ZNF365, FOXC1, CTTNBP2, CDK15, BNC2, LZTS3, RAPGEF2, NTRK3, HOXB3, HIVEP3, SNTB1, KCTD6, CHAC1, PTCH1, SLC17A1, CXXC4, CYRIA, PIK3R3, CLDN23, NSMAF, PCLO, HHIP, GATA3, ROR1, PLEKHH1, PSD3, NUP210, ADAMTSL1, FAM117A, PTPN14, TRIM71, TNFSF15, SLC39A10, ZNF827, RAB3IP, OGDHL, RSPO2, MITF, KCNE1, LYPLAL1, DCC, MORN4, PDZRN3, PPP2R2B, CUX1, OTOGL, SGK3, DOK4, SEMA6A, CHRDL1, B3GNT5, ZC4H2, UNC5D, LRRC15, GRIN2B, SERINC5, CNR1, DAB1, DMPK, NXPE3, NRK, FAM221A, NTRK2, FAM171B, SLC1A3, PLCXD2, NDNF, GRM7, PRICKLE1, KLHL29, HLF, FRAS1, ID4, ELF5, PPARGC1A, KCNJ16, TRPC7, HS3ST5, SYN3, RHPN2, PMEL, PAQR8, CXXC5, UNC80, PLXNA2, SATB2, BEAN1, MCF2L, GPRIN3, CALCOCO1, EDNRB, LHX2, SRGAP3, WIF1, ENC1, KCNMB2, BCL7A, DIPK2A, NAV2, EGR2, SYT1, ERC2, SLC30A1, INSIG2, PPARA, NHS, SLC25A37, BHLHE41, SLC16A10, ALDH3A2, TNFRSF19, SLC16A7, GCLC, CTSB, TRIM2, ELAVL2, LRRC20, EYA1, SCUBE3, GATA6, RNF182, FBXO32, SESN3, FZD3, SETBP1, DUSP10, BRAF, OXTR, MARK1, PRLR, CDKL5, VANGL2, GPM6A, KY, ZNF618, SLAIN1, SLCO5A1, SLC46A2, RASSF9, RCSD1, LINGO1, ENPP4, SOX6, GABRA4, PAG1, DLX2, NEO1, CNN3, DNAJC6, ABLIM2, KCNQ3
Column: 13046_2024_3211_MOESM1_ESM.xlsx-Table_S3-Unnamed_2

Genes (112): PPP1R3B, RNF103, FZD5, GLI3, ARHGEF26, ENC1, CAPN5, LZTS3, KCNIP2, TMEM64, FOXC1, ZNF286A, GCLC, SLC39A8, GATA6, E2F2, LZTS2, CCND2, LBH, SESN3, GATA3, FOXO6, TRIM71, IL12RB2, NAPEPLD, KRT7, JMY, GPM6A, GAN, B3GNT5, PTGER4, DUSP10, EYA1, WDR47, CUX1, PCLO, TP53INP1, INSIG2, SCRN1, PTPN14, SGK3, PAG1, AFF3, FZD3, PPARA, SATB2, RNASET2, PRLR, CYBRD1, BAMBI, RNF182, DCDC2, DUSP8, PLXNA2, ALCAM, LGR4, TP53INP2, NEO1, HOXB3, PSD3, RAI14, SERINC5, DMPK, SYBU, VAT1L, PRKCA, MANEAL, IRF4, SYT1, ZNF827, ROR1, ATP6V0E2, SLC16A10, CFTR, ARID3A, SLAIN1, FADS1, RAB3IP, NTRK2, CNN3, MME, TRIM2, SFRP1, SAMD5, IRS1, DLX2, KLHL29, ZNF365, CTSZ, SERPINI1, RAPGEF2, SLC30A1, NAV2, BRAF, DUSP2, PTCH1, NRXN3, GAS2L3, PIK3R3, PDCD4, CDC14A, CNR1, ALDH3A2, CBS, CHAC1, RHPN2, CTSB, CTPS1, NXPE3, PLEKHH1, PLAGL1, BCL7A
Column: 13046_2024_3211_MOESM1_ESM.xlsx-Table_S4-Unnamed_1; 13046_2024_3211_MOESM1_ESM.xlsx-Table_S4-Unnamed_2

Genes (255): HAS3, HOXC11, GPR85, CA2, SOX11, RGS7BP, STAC2, SYT16, FUT9, ST18, NDRG1, SPATS2L, RNASEL, ITGA2, CA8, ARSJ, ETS1, KLF5, FSCN1, GPM6B, TYRO3, FCHSD1, LDLR, CCR5, PFKL, GDA, CHD9, ALPL, ZC3H12C, EYA4, MAST4, IL4R, LMOD2, GPLD1, COL5A2, DRAM1, SOCS3, SNPH, GLUL, FOS, S1PR1, CACNA2D4, MPL, IL23A, NOD2, GRIP1, LRRC59, STC2, RSAD2, EHF, E2F7, RNF213, EREG, GDNF, SIGLEC6, DUSP7, CXCL6, NR4A3, GPD2, PIGA, B4GALT5, ITGA3, GCSAM, PMAIP1, CYP7B1, TPM3, KCNC4, PCDH15, SLC26A9, HOXA11, VASH2, PHLDA1, CNNM2, LPIN2, PRKG2, CCNG1, EPHA7, ABCB11, GLIS3, SYNPO2, CHST2, AJAP1, FAM110C, CACNA1C, SPI1, TNFRSF1B, RORB, SRGN, GJC1, NR4A2, KCNJ10, TNF, SOWAHB, PAQR9, CRTAM, MRGPRX3, WNT7A, ADGRB3, ATP11B, HAS2, CACNB4, PFKFB3, HK2, ADRB2, HGF, DUSP1, CLSTN2, EDIL3, HRH2, BHLHE40, PIGR, MS4A6A, TBKBP1, PLAU, NAV3, TSPAN3, SNTG1, AQP1, MAPK6, CDK6, TLR4, NELL1, LIF, NFE2L2, TMEM26, TNFRSF10B, GALNT7, F2R, PTPRZ1, IRF1, GREM1, COL12A1, MAPRE2, CHSY1, IL1A, PI15, ELK3, CKAP4, FMNL1, PCTP, ENTPD7, HOXA9, CDK5R1, CDH23, RHOH, MAL2, MACIR, LRP8, EPHB2, ANTXR2, DIO2, NUAK2, SLITRK1, KCNK10, COL1A1, MASP1, SOCS1, HOXA1, CD274, MSR1, CCN1, JDP2, EEPD1, NFASC, TIPARP, DDIT4, SYN2, MLKL, GALNT6, CPNE2, ITGAL, PAX9, GFPT1, AK2, REL, PLEKHG4, KCND3, PTPRJ, FLT1, SPP1, COL25A1, INPP5D, MID1IP1, CYP26B1, SLC7A11, KIF1A, GCH1, CCN4, EPOP, SEL1L3, HOPX, DLL4, CEMIP, SEMA6D, DEGS1, GPX1, SLC35F2, TGFBI, APLN, EPHA2, SLC1A2, SLC13A3, KLF7, COL5A1, BCAT1, TNFRSF10D, TUB, SAMD12, LRRK2, ALDH5A1, PTGS2, CD80, MAP7D1, PGF, PIK3AP1, GAP43, ADARB1, ESRRG, NOX4, HS3ST1, ACAT2, ALS2CL, BEND4, ERICH3, GABBR2, HORMAD2, HTR1B, POU6F2, ZNF519, ADCY4, GLT1D1, HMGA2, PDE12, IGF2BP1, NUS1, HCK, SELL, WDR72, ATF3, SERPINE1, MPEG1, SQLE, PDCD1LG2, ZNF469, ZIC3, TNFSF11, SLC20A1, AGBL1, ENAH, HMX1, PTGFRN, IGF2BP2, LTBP1, PPP1R3D, CCL7
Column: 13046_2024_3211_MOESM1_ESM.xlsx-Table_S5-Unnamed_1; 13046_2024_3211_MOESM1_ESM.xlsx-Table_S5-Unnamed_2

Genes (165): FSCN1, PKM, SLC20A1, PCTP, STC2, COL1A1, TNFRSF10B, E2F7, PPP1R3D, TNFRSF10D, ZNF519, RNF213, CHSY1, EDIL3, PSCA, F2R, GLUL, CACNB4, CD274, JUNB, PFKFB3, CDK6, HGF, PTGS2, NR4A1, P4HB, PTGFRN, TIPARP, SLC16A1, ESD, ARSJ, SLC35F2, KLF7, CD44, IRX3, DDIT4, LAMC2, LPIN2, BEND4, FOS, MAP7D1, VEGFA, KIF1A, PACSIN3, MMP13, ETS1, CCR5, NDRG1, ANTXR2, ALS2CL, REL, BHLHE40, ITPK1, GREM1, COL12A1, GFPT1, ITGA2, HAS2, ATP11B, CCNG1, SLC27A2, ADARB1, SOCS1, CD80, MAST4, RORB, KCNC4, DRAM1, CA2, MYO18B, ENO1, TPI1, PDE12, PFKL, AK2, LDLR, NANS, HOXA11, CEMIP, B4GALT5, LTBP1, TSPAN3, DEGS1, LIF, BCAT1, FAM110C, EYA4, TFPI2, EPHA2, JDP2, FLT1, IGF2BP1, TNFSF9, ZIC3, MNDA, SLC7A11, DUSP1, SEMA6D, DUSP7, EHF, MID1IP1, IL4R, IL6, ENAH, CTU1, TBKBP1, LRP8, HK2, THBD, COL5A1, ALDH5A1, MAPK6, ESRRG, ICAM1, KLF5, NOS2, MAL2, EPHA7, EEPD1, GPD2, IRF1, LRRC59, ZC3H12C, RGS5, S1PR1, BLMH, TNFAIP2, CD300A, HOXA9, LY6E, TNF, CXCL6, NOD2, CYP51A1, IL1A, APLN, SEL1L3, TPM3, SERPINE1, TNFRSF1B, NFE2L2, GCH1, ITGB1, GBA1, CDK5R1, CKAP4, SQLE, TUB, NUAK2, PMAIP1, TNFRSF21, HMGA2, PTPRJ, SRGN, MAPRE2, SPI1, GJC1, ALAS1, GPM6B, CHD9, ELK3, ZFP36, SOX11, UAP1, GALNT7
Column: 13046_2024_3211_MOESM1_ESM.xlsx-Table_S6-Unnamed_1; 13046_2024_3211_MOESM1_ESM.xlsx-Table_S6-Unnamed_2

Genes (9): ALCAM, TNF, WNT3, SNAI1, EEF2, CTNNB1, VIM, IL6, TRIM2
Column: 13046_2024_3211_MOESM2_ESM.docx-0-Unnamed_1

Paper: PMC11492624
